Gene lists read by software from the paper's tables and supplementary files (Rummagene). Names were converted to human gene symbols, whatever the organism studied; row order is not kept.

Genes (14): FUT2, FRK, C6orf52, PSPH, SOWAHA, RAP1GAP, SEL1L3, ARMC3, FFAR4, CLGN, HPN, FMO5, TMEM72, SLC35F3
Column: animals-15-01038.nxml-Table_2-Gene

Paper: PMC11987867
